Paper: PMC9886283 (part 63 of 238)
Gene lists read by software from the paper's tables and supplementary files (Rummagene). Names were converted to human gene symbols, whatever the organism studied; row order is not kept.

Column: Table1.XLSX-target_module_up_symbol-Unnamed_238
Caption: Click here for additional data file
Genes (2342): AACS AADAC AAGAB AAK1 AAMDC AAMP AARS1 ABCA3 ABCA6 ABCC4 ABCC5 ABCE1 ABCF1 ABCF3 ABHD10 ABHD2 ABHD4 ABHD6 ABL1 ABT1 ACAA1 ACACA ACADSB ACAT2 ACLY ACOT11 ACOT13 ACOT9 ACP2 ACP3 ACP6 ACSL1 ACSM5 ACTN2 ACTN3 ACTN4 ACTR1A ACVR1B ACVRL1 ADAM10 ADAM17 ADAM23 ADAMTSL2 ADAMTSL4 ADARB1 ADAT1 ADGRB1 ADGRB2 ADGRE5 ADGRF5 ADGRL2 ADGRL3 ADH1B ADH1C ADH5 ADIRF ADK ADO ADRA2A ADRB2 ADSS2 ADTRP AFDN AFG3L2 AFTPH AGAP2 AGFG2 AGGF1 AGK AGL AGR2 AHDC1 AHI1 AHSA1 AIMP2 AK2 AK5 AKAP1 AKAP17A AKAP6 AKAP9 AKR1A1 AKR1C3 AKR7A3 AKT1 ALAS1 ALCAM ALDH18A1 ALDH1B1 ALDH1L1 ALDH3B1 ALDH4A1 ALDH9A1 ALDOB ALDOC ALG12 ALG5 ALG8 ALPK1 ALPK3 ALS2CL AMBRA1 AMD1 AMT ANAPC13 ANAPC5 ANGPTL2 ANKFY1 ANKH ANKLE2 ANKRD10 ANKRD2 ANKRD28 ANO1 ANO10 ANO2 ANP32A ANP32B ANP32E AOPEP AP1AR APBB2 APC2 APEH APH1A APIP APOBR APOE APPBP2 APPL1 AQP7 ARAP1 AREG ARF5 ARF6 ARFGAP2 ARFIP2 ARHGAP11A ARHGAP5 ARHGEF11 ARHGEF15 ARHGEF17 ARHGEF2 ARHGEF3 ARHGEF4 ARHGEF7 ARID3A ARID5A ARID5B ARL1 ARL4C ARL6IP1 ARL6IP5 ARMCX4 ARMH3 ARPC1B ARPC5L ARPP19 ASAP1 ASAP3 ASB1 ASB6 ASCC2 ASIC3 ASNSD1 ATAD2 ATF1 ATF6 ATF7IP ATG2A ATG2B ATG4A ATG9A ATIC ATP13A1 ATP1A3 ATP1B1 ATP1B3 ATP5F1D ATP5MC2 ATP5MC3 ATP5PB ATP6AP1 ATP6AP2 ATP6V0A1 ATP6V0D1 ATP6V1C1 ATP6V1E1 ATP6V1H ATP9A ATRAID AXIN1 AXL B3GAT3 B4GALNT1 B4GALT3 B4GAT1 BABAM1 BAG2 BAG3 BAIAP3 BAZ1A BAZ1B BBS9 BCAT2 BCKDK BCL2A1 BCL7B BDH2 BEGAIN BEST1 BET1L BICD2 BICDL1 BIK BIN1 BIN2 BIN3 BIRC3 BIRC5 BLCAP BLMH BLNK BLTP2 BLVRA BMP1 BMP4 BNC1 BNC2 BNIP1 BNIP3 BNIP3L BOLA1 BPNT2 BRD1 BRD3 BRD9 BRINP3 BSPRY BST1 BST2 BTBD2 BTN2A2 BUB1 BUB1B BUB3 BUD31 BZW1 BZW2 C11orf58 C14orf93 C1QB C1RL C1orf159 C1orf174 C1orf21 C2 C2CD2 C2CD2L C2CD5 C2orf68 C3orf18 C3orf52 CA4 CA5B CAB39 CACNA1I CACNB4 CACNG2 CADM1 CALCOCO1 CALCOCO2 CALM3 CALU CAMK1 CAMK1G CAMK4 CAND1 CAPG CAPN10 CAPN5 CAPNS1 CAPRIN1 CAPZA2 CARD14 CARS1 CARS2 CASC3 CASK CASP1 CASP10 CASP2 CASS4 CAVIN1 CBFA2T3 CBFB CBL CBLB CBX3 CCDC134 CCDC25 CCDC6 CCDC92 CCIN CCL2 CCL20 CCL23 CCL5 CCNA1 CCNA2 CCNB2 CCNC CCND1 CCNF CCNG2 CCNH CCNI CCNJL CCNL1 CCP110 CCPG1 CCR4 CCRL2 CCT8 CD14 CD1A CD28 CD46 CD55 CD59 CD74 CD86 CDC123 CDC14A CDC23 CDC25A CDC25B CDC37 CDC37L1 CDCA3 CDCA4 CDCA8 CDH1 CDH15 CDH2 CDH9 CDIP1 CDK2AP2 CDK4 CDK5 CDK5R1 CDK5RAP1 CDK6 CDKL1 CDKL3 CDKN1A CDKN1C CDKN3 CDON CDT1 CEBPA CEBPD CEBPZ CEMIP2 CENPF CEP104 CEP170B CEP192 CEP295 CEP55 CEP68 CERK CES1 CETN2 CFAP20 CFAP410 CFH CGGBP1 CHD1 CHD5 CHEK1 CHEK2 CHERP CHI3L1 CHIC2 CHKB CHMP6 CHN2 CHORDC1 CHP2 CHPF2 CHRNA10 CHST2 CHSY1 CIAO3 CIDEA CIRBP CIZ1 CKAP2 CKAP5 CKS2 CLCA2 CLCA4 CLCN6 CLDN5 CLDN8 CLEC10A CLEC16A CLEC2D CLEC5A CLIC1 CLIC2 CLIC4 CLIC5 CLPX CNR2 COA1 COIL COL6A1 COL6A3 COL9A3 COMMD4 COMP COPB1 COPB2 COPS6 COPS8 COQ9 CORO1A CORO2B CORT COX15 COX5A COX5B COX6B1 CPEB1 CPED1 CPNE1 CPSF4 CPSF6 CPVL CRBN CRELD1 CRELD2 CRHR1 CRIM1 CRIP1 CRIP2 CRISPLD2 CRYL1 CS CSDE1 CSE1L CSNK1G1 CSNK2A2 CSPG4 CSRNP3 CTBP1 CTC1 CTDNEP1 CTF1 CTLA4 CTNNAL1 CTNNBIP1 CTNS CTPS2 CTSE CTSK CTSO CTSS CTSV CUL2 CUL3 CUL7 CUL9 CUTC CXCL1 CXCL12 CXCL2 CXCL3 CXCR3 CXCR4 CYCS CYP46A1 CYP4B1 CYP51A1 CYP7B1 CYTH2 DAAM2 DAB2 DAD1 DAGLA DAPK1 DAXX DBF4 DBR1 DCAF4 DCHS1 DCK DCLK2 DCLRE1B DCP1A DCPH1 DCPS DCTD DCTN1 DCTN6 DCUN1D2 DDIT4 DDR1 DDR2 DDRGK1 DDX1 DDX18 DDX23 DDX24 DDX42 DDX54 DENND2D DENND6B DENR DEPDC5 DEPTOR DFFA DGAT1 DGCR2 DHDDS DHRS1 DHRS12 DHRS7 DHRS7B DHX15 DHX16 DHX57 DIMT1 DIPK2B DIXDC1 DKK1 DLG4 DLGAP5 DMAC2L DMTF1 DMTN DMXL2 DNAAF11 DNAAF2 DNAJB1 DNAJB4 DNAJB6 DNAJC11 DNAJC15 DNAJC3 DNAJC6 DNAJC9 DNASE1L1 DNM2 DNMT3B DOCK4 DOCK9 DOK5 DONSON DOP1B DPF2 DPF3 DPP8 DRG1 DRG2 DSG2 DST DTNA DUSP10 DUSP11 DUSP14 DUSP22 DYNC1LI2 DYNC2H1 DYNC2I1 DYRK1A DYRK3 E2F2 E2F4 E4F1 EAPP EBNA1BP2 EBP ECD ECH1 ECHS1 ECI2 ECM2 ECSIT EDAR EDC3 EDEM1 EDIL3 EEA1 EEF1AKMT3 EEF2 EFCAB14 EFEMP1 EFNB1 EFR3A EFR3B EGF EGR1 EHBP1 EHD4 EHMT1 EIF2B1 EIF2B5 EIF3I EIF3J EIF4A3 EIF4EBP1 EIF4EBP2 EIF4ENIF1 EIF5B ELAVL1 ELF4 ELL ELOVL1 ELOVL5 ELOVL6 EMC3 EML3 EMSY EN1 ENDOG ENPP4 ENTPD1 ENTPD7 ENTR1 ENTREP2 ENTREP3 ENY2 EP300 EPB41L2 EPB41L4A EPB41L5 EPHA3 EPHA5 EPHB2 EPHB6 EPM2A EPN3 EPRS1 EPS15 ERAP2 ERBB2 ERBB3 ERBB4 ERCC1 ERCC5 ERG28 ERGIC3 ERH ERN1 ERO1A ERP29 ESRP1 ETNK2 ETV3 EVC EVI5 EVL EXO1 EXOC1 EXOSC4 EXOSC9 EYA3 EZH1 EZR FAF2 FAIM FAM114A1 FAM13B FAM193B FAM216A FAM50A FAM53B FAN1 FANCG FAS FASTKD1 FASTKD3 FASTKD4 FASTKD5 FAU FBXL12 FBXL2 FBXO11 FBXO2 FBXO28 FBXO41 FBXW11 FBXW2 FCGR2A FCGR2C FDPS FDX1 FDXR FEN1 FEZ1 FEZ2 FGD1 FGF12 FGFR4 FH FHL1 FIS1 FJX1 FKBP14 FKBP3 FKBPL FLI1 FLII FLNC FLOT2 FLT4 FMO1 FMO4 FNTA FOS FOSB FOSL2 FOXF2 FOXJ3 FOXM1 FOXO4 FPGS FPR2 FPR3 FRG1 FRMD4A FRMPD1 FRMPD4 FRS3 FRY FRYL FRZB FSCN1 FST FSTL1 FTH1 FUCA1 FUS FUT1 FUT6 FXR2 FYN FZD1 FZD5 FZD6 FZD9 GAB1 GAB2 GABARAPL2 GABRA5 GABRB1 GABRD GABRG2 GAD2 GADD45A GAL3ST1 GALE GALNS GALNT3 GAN GAR1 GARRE1 GAS6 GATD3 GATM GBP2 GCC2 GDE1 GDI2 GDPD3 GDPD5 GEM GET1 GFOD1 GFUS GGCX GHR GID4 GINS2 GLE1 GLI2 GLRX3 GLS2 GLT8D1 GLT8D2 GMDS GMEB2 GMNN GNA15 GNAI1 GNAL GNAO1 GNAQ GNB5 GNG13 GNG5 GNLY GNPDA1 GOLGA3 GOLGA8H GOLGB1 GOLT1B GOSR2 GPATCH2 GPATCH8 GPC1 GPD1 GPER1 GPI GPKOW GPLD1 GPN1 GPNMB GPR137 GPR153 GPR161 GPR176 GPR37 GPR63 GPSM3 GRB10 GRB2 GREB1L GRIA1 GRIA4 GRIK1 GRIK4 GRIN1 GRM3 GRN GRPEL1 GRSF1 GSE1 GSPT1 GSS GSTA4 GSTK1 GSTZ1 GTF2H5 GTF2IRD1 GTF3C5 GTPBP4 GUCY1B1 GYG1 H1-2 H2AC13 H2AC25 H2AC6 H2BC11 H2BC21 H2BC5 H2BC9 HABP4 HACD2 HADHB HAUS4 HBEGF HBP1 HCCS HCFC1 HDAC1 HDAC2 HDAC5 HDAC6 HEATR3 HECA HECTD3 HERC2 HERC4 HERC6 HGSNAT HIC1 HIC2 HIPK1 HIRA HJURP HLA-DMA HLA-DPA1 HLA-DQA1 HLA-DRA HLA-DRB1 HLCS HMCES HMGCL HMGCR HMGCS1 HMGN3 HMMR HMOX1 HNRNPA2B1 HNRNPC HNRNPD HNRNPU HOMER2 HOXA4 HOXA5 HOXC11 HOXC13 HOXC6 HOXC8 HOXD9 HP HPCA HPGDS HPRT1 HPS1 HPSE2 HR HROB HS2ST1 HS3ST1 HS3ST3A1 HSD17B10 HSD17B3 HSF2 HSF4 HSP90B1 HSPA12A HSPA1A HSPA4 HSPA5 HSPA6 HSPB8 HSPD1 HSPH1 HTR2A HUS1 HYOU1 IARS1 ICAM1 ICAM3 ICAM5 ICMT ICOSLG ID2 ID4 IDE IDS IDUA IFI44L IFIH1 IFNAR1 IFNAR2 IFRD1 IFT22 IFT25 IFT27 IFT52 IFT56 IFT70A IFT88 IGBP1 IGF2BP2 IGF2R IGFBP3 IGSF1 IGSF6 IGSF9B IKBKB IKBKE IL10 IL10RA IL11 IL13RA1 IL1B IL1R1 IL20RA IL21R IL7 ILF2 ILF3 ILKAP IMPDH2 INA INAVA ING1 ING4 INHBA INPP1 INPP5A INPP5E INSIG1 INSIG2 INTS13 INTS3 IP6K1 IPO8 IPO9 IPPK IQSEC1 IQSEC2 IQSEC3 IRAG2 IRAK1 IRF9 ISG20L2 ISOC1 IST1 ISYNA1 ITGA2 ITGB3BP ITGB5 ITIH3 ITM2C ITPKC JADE1 JADE2 JAK3 JCAD JCHAIN JMJD6 JPT1 JUNB KALRN KANK3 KAT2A KAT6B KATNA1 KATNIP KAZN KBTBD4 KCNB1 KCNC4 KCNE4 KCNH6 KCNIP2 KCNK10 KCNK15 KCNMB1 KCNMB2 KCNMB3 KCNN3 KCTD15 KCTD5 KCTD9 KDM1A KDM3A KDM4C KDM5A KDM5B KDM6B KDR KEAP1 KHDRBS1 KHK KIAA0232 KIAA0513 KIAA0753 KIAA1549L KIF14 KIF17 KIF18B KIF23 KIF2C KIF3A KITLG KLF13 KLF3 KLHDC2 KLHL18 KLHL20 KLHL21 KLHL23 KLHL24 KLHL3 KLHL36 KLHL9 KLK7 KMT5B KNOP1 KRT10 KYNU LAGE3 LAMA3 LAMC1 LAMP1 LANCL1 LARP4 LARS1 LAX1 LBP LBR LDHA LEPR LFNG LGALS8 LHCGR LIG1 LILRB2 LILRB5 LIMK2 LIN37 LIN7B LIPA LLGL1 LMBR1L LMBRD1 LMF1 LMNB2 LMO7 LMTK1 LMTK2 LNPEP LOXL1 LPL LRIG2 LRP1 LRP10 LRP12 LRP2BP LRP5 LRP8 LRPAP1 LSAMP LSM3 LSM4 LSM6 LSM8 LSP1 LTA4H LTF LUC7L2 LUZP1 LYN LYPLA1 LYRM4 LYST LZTR1 MACF1 MACO1 MAD2L1 MADD MAFF MAG MAGED1 MAGED2 MAGEH1 MAGOH MAL MALT1 MAML1 MAMLD1 MAN2B2 MAN2C1 MAOB MAP1B MAP1LC3B MAP2K1 MAP2K3 MAP3K1 MAP3K5 MAP3K9 MAP6D1 MAP9 MAPK1IP1L MAPK7 MAPK8IP2 MAPK8IP3 MAPK9 MAPKAPK3 MARCKSL1 MARF1 MARK1 MARK2 MARK4 MAST1 MAST2 MAST3 MBD1 MBNL1 MBOAT7 MBP MBTD1 MBTPS1 MCAT MCM10 MCOLN1 ME2 MEAF6 MED1 MED15 MED17 MED22 MED6 MED8 MED9 MEF2C MEGF8 MELK MEOX1 MEPCE METRN METTL22 METTL2B METTL4 MGAT1 MGAT2 MGAT3 MGAT4B MICALL1 MICALL2 MICB MICU2 MID1IP1 MID2 MIEF1 MIER2 MIIP MINPP1 MIOS MIS18A MISP MITF MKNK1 MKRN2 MLANA MLEC MLLT11 MLX MMACHC MMP1 MMP14 MMP15 MMP28 MMUT MNAT1 MOB3B MOBP MOCS1 MOK MON1B MOSPD2 MOSPD3 MPV17 MPZL1 MR1 MRC2 MRPL15 MRPL16 MRPL17 MRPL23 MRPL3 MRPL33 MRPL4 MRPL40 MRPL42 MRPS11 MRPS14 MRPS15 MRPS33 MRS2 MRTO4 MSH2 MSL1 MSRA MSRB2 MT1F MTCL2 MTERF4 MTFR1 MTHFD2 MTIF2 MTMR4 MTOR MTUS2 MTX2 MUL1 MX1 MXI1 MYB MYBL2 MYBPH MYC MYCBP2 MYG1 MYH11 MYL6B MYO16 MYO6 MYOZ1 N4BP1 NAA15 NABP1 NABP2 NADSYN1 NAGA NAGPA NAP1L1 NAP1L4 NARS2 NBEA NCAPG NCAPG2 NCAPH NCBP3 NCF2 NCOA2 NCOR2 NCR3 NCS1 NDNF NDRG1 NDRG4 NDST1 NDST3 NDUFA3 NDUFAF1 NDUFB1 NDUFB11 NDUFB5 NDUFC1 NDUFS8 NDUFV1 NECAB2 NECTIN1 NEIL1 NEK11 NEK4 NEK9 NELFB NELL2 NENF NET1 NEUROD2 NFATC3 NFATC4 NFE2L3 NFIL3 NFKB2 NFKBIA NFKBIB NFKBIE NFS1 NGRN NHERF2 NHLH1 NHP2 NINJ2 NINL NIP7 NIPSNAP3B NKRF NLGN1 NLGN3 NMRK1 NMT1 NNAT NOC2L NOC3L NOD1 NOP10 NOP53 NOTCH1 NOTCH2 NOTCH4 NOX4 NPAT NPC1 NPC2 NPEPPS NPL NPM1 NPR3 NPY NR1H2 NR2C2 NR4A2 NR4A3 NR6A1 NRAS NRCAM NRP2 NRXN2 NSD2 NSD3 NUCB2 NUCKS1 NUDT9 NUFIP1 NUP155 NUP210 NUP54 NUP58 NUP88 NUPR1 NUSAP1 NXF1 NXN OAS2 OCEL1 OGA OLFML2B OPA3 OPN3 ORAI2 ORC3 ORMDL2 OSBPL8 OSER1 OSGIN1 OSGIN2 OSMR OSTM1 OTUB1 OVOL2 P2RY14 P4HA2 P4HTM PA2G4 PAAF1 PABPC4 PACSIN3 PAFAH1B1 PAIP2B PAK1 PAK2 PAK4 PAK5 PALLD PALM PARP1 PARP2 PARP6 PBRM1 PCBD1 PCCB PCDH7 PCDHGC3 PCK2 PCLO PCMT1 PCNX2 PCSK1N PCSK6 PCYT1A PDE1B PDE5A PDE8B PDGFRA PDGFRB PDIA5 PDK1 PDK2 PDLIM7 PDP1 PDPN PDXK PDYN PDZRN4 PENK PEX11A PEX16 PEX26 PFKFB1 PFKL PFKP PGAP4 PGAP6 PGGHG PHB1 PHF20 PHF21A PHF24 PHF3 PHGDH PHKA1 PHKB PHLDA3 PI4K2A PIAS1 PIGB PIGC PIGO PIGZ PIK3C3 PIK3IP1 PIK3R3 PIP4K2B PITPNA PKIA PKN1 PLA1A PLA2G15 PLA2G6 PLA2G7 PLAC8 PLCB2 PLEKHA6 PLEKHB2 PLEKHH3 PLEKHJ1 PLEKHO1 PLEKHO2 PLN PLPP2 PLS1 PMEPA1 PMPCA PNKP PNN PNP PNPLA3 PNPLA6 PNRC1 POLA1 POLA2 POLD3 POLD4 POLDIP2 POLE2 POLI POLR1C POLR2D POLR2G POLR3C POLR3E POP1 POP5 POSTN PPARD PPARG PPFIA2 PPFIA3 PPFIA4 PPIH PPIP5K1 PPM1G PPOX PPP1CB PPP1R10 PPP1R11 PPP1R13B PPP1R16B PPP1R37 PPP1R7 PPP1R8 PPP2CB PPP2R1A PPP2R2A PPP2R3C PPP2R5B PPP2R5E PPP3CA PPP4R1 PPP4R2 PPP6R3 PQBP1 PRAMEF10 PRC1 PRCC PRCP PRDM1 PRDM10 PRDM13 PRDM2 PRDM5 PRDX1 PRDX6 PRKAA1 PRKAG1 PRKAG2 PRKAR1B PRKCG PRKCH PRKCQ PRKD3 PRKN PRKX PRMT2IP PRMT5 PRODH2 PROS1 PRPF18 PRPF19 PRPF40A PRPH2 PRR15L PRR5 PRRC1 PRRG1 PRSS16 PRSS23 PRSS53 PRSS8 PSAP PSIP1 PSMA3 PSMA4 PSMB1 PSMB3 PSMB7 PSMC1 PSMC4 PSMD10 PSMD3 PSMD8 PSMD9 PSMF1 PSMG2 PTEN PTGES PTK2 PTK2B PTN PTP4A3 PTPN1 PTPN12 PTPN3 PTPN6 PTPN9 PTPRCAP PTPRD PTPRO PTX3 PUS1 PVALB PXMP2 PXMP4 PYCR3 PYGB RAB11A RAB1A RAB23 RAB27A RAB29 RAB31 RAB32 RAB33B RAB36 RAB4A RAB5IF RAB6A RAB7A RABEPK RABGAP1 RABIF RAD23B RAD51 RAD51D RAD52 RAD9A RAE1 RALA RALGAPB RALGDS RALGPS2 RANBP17 RANBP3 RAP1A RAPSN RARRES1 RASA3 RASL10A RASL12 RB1CC1 RBBP6 RBBP7 RBFOX1 RBFOX2 RBL2 RBM14 RBM19 RBM22 RBM23 RBM25 RBM41 RBM5 RBM8A RBP4 RBX1 RCAN2 RDH11 RDX RELA RELB REPIN1 RETREG1 RFK RFNG RFWD3 RGN RGS16 RGS17 RGS19 RHBDF2 RHOA RIC3 RIMS1 RIMS2 RINT1 RIPK1 RMC1 RNASEH1 RNASEH2A RNF10 RNF103 RNF122 RNF13 RNF170 RNF19A RNF220 RNF39 RNF4 RNF5 RNF8 RNFT2 ROBO3 RPA1 RPA3 RPAP3 RPGR RPL24 RPL26L1 RPL27 RPL30 RPL35A RPL36 RPL36AL RPL39L RPL41 RPN2 RPP30 RPP38 RPRD1A RPS12 RPS16 RPS23 RPS27A RPS3A RPS4X RPS8 RPS9 RPSA RPUSD2 RRP1 RRP1B RRS1 RSAD2 RSBN1 RSF1 RSRC2 RSRP1 RSU1 RTN3 RTN4 RUBCNL RUFY3 RUVBL1 RUVBL2 RXYLT1 RYR2 S1PR1 S1PR5 SACM1L SACS SAE1 SALL2 SAMD4B SAMM50 SAR1A SARDH SATB1 SATB2 SCAF8 SCARB1 SCCPDH SCN4A SCN7A SCN8A SCRG1 SDAD1 SDC3 SDF4 SDHAF1 SDHB SEC11A SEC23IP SEC24A SEC24D SEL1L SELENOT SELL SEMA4F SEMA5A SERPINB13 SERPINB6 SERTAD2 SESN1 SET SEZ6L2 SF3A3 SF3B3 SFN SFPQ SFRP5 SFXN1 SFXN3 SGCB SGF29 SGPL1 SH2D3A SH3GL1 SH3GL3 SH3GLB2 SHC1 SHLD2 SHMT1 SHOX2 SHTN1 SIAH1 SIAH2 SIDT1 SIGLEC9 SIGMAR1 SIL1 SIRPA SIRT4 SKIC2 SKIC3 SKIC8 SKP1 SLC12A5 SLC13A3 SLC15A2 SLC17A5 SLC19A1 SLC19A2 SLC1A2 SLC1A4 SLC1A5 SLC20A2 SLC22A17 SLC22A5 SLC25A1 SLC25A11 SLC25A13 SLC25A15 SLC25A37 SLC25A44 SLC25A46 SLC26A6 SLC27A2 SLC27A3 SLC27A6 SLC29A3 SLC2A10 SLC2A6 SLC31A1 SLC31A2 SLC35B1 SLC35E3 SLC35F2 SLC37A4 SLC38A12 SLC38A7 SLC39A6 SLC4A3 SLC5A1 SLC67A1 SLC6A11 SLC6A12 SLC6A8 SLC6A9 SLC7A4 SLC8A2 SLC9A2 SLC9A7 SLC9A8 SLIRP SLIT3 SMAD3 SMAD9 SMARCA2 SMARCA4 SMARCC1 SMARCD1 SMARCD3 SMARCE1 SMC3 SMC4 SMG8 SMUG1 SNAI2 SNAP25 SNAP29 SNAP91 SNAPC4 SNCAIP SND1 SNED1 SNRNP40 SNRPA1 SNRPB2 SNX11 SNX19 SNX27 SNX4 SNX5 SOAT1 SOCS2 SOD1 SON SORBS1 SORBS3 SORD SORL1 SOWAHC SOX13 SOX17 SP110 SP4 SPAG4 SPAG5 SPAG7 SPARC SPARCL1 SPATA20 SPATA7 SPCS1 SPG21 SPI1 SPP1 SPRED2 SPRING1 SPRY1 SPRY2 SPSB1 SPSB3 SPTB SPTBN5 SPTLC2 SPX SQOR SRI SRM SRP54 SRPRB SRRM2 SRSF11 SRSF3 SSBP1 SSBP2 SSR1 ST3GAL4 ST3GAL5 ST6GALNAC2 ST7 ST8SIA3 STAM2 STAP2 STARD3 STARD5 STAT2 STEAP1 STIMATE STK10 STK17B STK25 STK38 STOML1 STRN4 STX12 STXBP1 STXBP3 SUB1 SULF1 SULT1A1 SULT1A2 SULT2B1 SUMO3 SUN1 SUN2 SUOX SURF1 SUSD6 SUV39H1 SV2B SWAP70 SYDE1 SYNCRIP SYNGR1 SYNGR3 SYNPO SYPL1 SYT5 SZT2 TAC3 TACC3 TADA3 TAF4 TAF5L TAF6L TAGLN3 TALDO1 TANK TARS1 TATDN2 TBC1D4 TBC1D8 TBCB TBP TBR1 TBXA2R TCEAL2 TCF25 TCF3 TCFL5 TCIRG1 TCTN3 TDP1 TDRD7 TEAD3 TEK TERF2IP TERT TES TESK1 TESK2 TEX10 TEX264 TF TFCP2 TFE3 TGFB2 TGFBR2 TGFBR3 TGS1 THAP10 THEMIS2 THG1L THNSL1 THUMPD2 THYN1 TICAM1 TIMM13 TIMM17B TIMM22 TIMM9 TIMP2 TIMP4 TIPARP TIPIN TJP1 TJP3 TK1 TLCD3A TLL2 TLR4 TM4SF1 TM4SF5 TM9SF2 TMA16 TMBIM1 TMBIM6 TMC6 TMCC2 TMED2 TMED3 TMED5 TMEFF1 TMEM109 TMEM11 TMEM115 TMEM123 TMEM127 TMEM132A TMEM135 TMEM140 TMEM158 TMEM161A TMEM177 TMEM204 TMEM208 TMEM254 TMEM259 TMEM35A TMEM39A TMEM41B TMEM50A TMEM53 TMEM59L TMEM62 TMEM8B TMEM97 TMOD2 TMX1 TMX2 TNF TNFAIP8 TNFRSF10D TNFRSF12A TNFSF13 TNFSF8 TNIP1 TNK2 TNKS2 TNPO1 TOM1 TOMM20 TOMM70 TOP2A TOP6BL TOR1AIP1 TP53 TP53BP1 TP63 TP73 TPGS2 TPR TPST2 TPX2 TRAK2 TRANK1 TRAPPC10 TRIAP1 TRIM38 TRIM45 TRIP13 TRIP6 TRMT11 TRMT2A TRMT61A TRMU TRNAU1AP TRO TRPC6 TSC22D3 TSEN2 TSKU TSNAXIP1 TSPAN3 TSPAN5 TSPAN6 TSPAN8 TSPO TSPYL1 TSSC4 TST TTBK2 TTC13 TTC19 TTLL1 TTLL4 TUBA8 TUBB TUBG1 TUBGCP2 TUT1 TUT4 TWF1 TXK TXN TXNIP TXNL4A TXNRD1 TYROBP U2AF2 UAP1 UBA2 UBAP1 UBE2C UBE2D1 UBE2E1 UBE2G1 UBE2L6 UBE2M UBE2Z UBE3A UBE3B UBE3C UBE4A UBFD1 UBN1 UBP1 UBQLN2 UBR2 UBXN4 UCHL3 UCK2 UFM1 UGP2 UNC45A UNC93A UPF1 UPP1 UQCRFS1 URM1 UROD USO1 USP1 USP15 USP27X USP33 USP34 USP39 USP48 USP6NL USP7 UTP3 UTP6 UXS1 VAMP5 VAPB VAV1 VAV2 VAV3 VCP VCPKMT VDAC2 VEGFC VGLL4 VIL1 VIPAS39 VIPR1 VPS13C VPS16 VPS4A VPS9D1 VSNL1 WASHC5 WBP4 WDR12 WDR18 WDR19 WDR43 WDR45 WDR46 WDR47 WDR48 WDR59 WDR7 WDR77 WDR91 WDTC1 WFDC2 WFS1 WIF1 WIPI2 WIZ WNT5B WSB2 WWC3 XAB2 XCL1 XPO1 XPO6 XPO7 XPOT YAP1 YARS1 YIF1A YIPF3 YLPM1 YME1L1 YPEL5 YRDC ZBED8 ZBTB17 ZBTB22 ZBTB35 ZBTB43 ZC2HC1C ZC3H13 ZC3H7B ZCCHC10 ZCWPW1 ZDHHC11 ZFHX3 ZFP36L1 ZFYVE26 ZHX2 ZKSCAN3 ZKSCAN4 ZKSCAN8 ZMAT4 ZMPSTE24 ZMYM4 ZNF106 ZNF135 ZNF142 ZNF154 ZNF174 ZNF180 ZNF197 ZNF22 ZNF222 ZNF225 ZNF227 ZNF235 ZNF24 ZNF268 ZNF276 ZNF318 ZNF324 ZNF331 ZNF335 ZNF33B ZNF365 ZNF391 ZNF394 ZNF430 ZNF44 ZNF440 ZNF460 ZNF484 ZNF510 ZNF516 ZNF532 ZNF550 ZNF557 ZNF562 ZNF589 ZNF609 ZNF614 ZNF623 ZNF667 ZNF672 ZNF688 ZNF696 ZNF7 ZNF711 ZNF74 ZNF75D ZNF768 ZNF783 ZNF839 ZNHIT3 ZPR1 ZSCAN16 ZSCAN18 ZSCAN32 ZSWIM1 ZW10 ZXDC
